Paper: PMC12238122
Gene lists read by software from the paper's tables and supplementary files (Rummagene). Names were converted to human gene symbols, whatever the organism studied; row order is not kept.

Column: 13402_2025_1067_MOESM2_ESM.xlsx-Table_S1-Unnamed_6
Genes (753): A2M ABCA6 ABCA8 ABI3BP ABLIM1 ACKR3 ACTA2 ACTB ACTG1 ACTG2 ACTN1 ADAM12 ADAMTS1 ADAMTS12 ADD3 ADH1B ADI1 ADIRF AEBP1 AHNAK AIF1 AKAP12 ALDH1A1 ALDH1A3 ALDH2 ALOX5AP AMD1 ANAPC11 ANAPC16 ANGPTL4 ANTXR1 ANXA1 ANXA2 ANXA4 ANXA5 AOX1 AP2M1 AP2S1 APLP2 APOC1 APOD AREG ARF1 ARF4 ARHGAP29 ARHGDIB ARL4D ARL6IP1 ARL6IP5 ARPC1B ARPC2 ARPC3 ARPC5 ARRDC3 ASPN ATF3 ATOX1 ATP1B3 ATP5F1A ATP5F1E ATP5MC3 ATP5MK AXL BASP1 BCHE BCL2A1 BGN BICC1 BLVRB BNIP3 BNIP3L BSG BTG1 BTG2 BZW1 C12orf57 C12orf75 C16orf89 C17orf58 C19orf53 C1QA C1QB C1QC C1QTNF3 C1R C1orf122 C1orf21 C3 C5orf46 C7 CAB39L CADM3 CALD1 CALM1 CALM2 CALR CALU CAMK2N1 CAP1 CAPZB CAST CAV1 CAVIN1 CAVIN3 CCDC80 CCL11 CCL4 CCL4L2 CCL5 CCN1 CCN2 CCN5 CCNL1 CD14 CD151 CD34 CD44 CD47 CD52 CD55 CD63 CD74 CD81 CD82 CD99 CDH11 CDKN1A CEBPB CEBPD CELF2 CERCAM CES1 CFD CFH CFI CFL1 CHCHD10 CHD1 CHI3L1 CHMP1B CHMP5 CHN1 CHPF CHPT1 CHRDL1 CIRBP CITED2 CKAP4 CKB CLDN11 CLEC11A CLEC3B CLIC1 CLU CNN2 CNN3 COL10A1 COL11A1 COL12A1 COL14A1 COL18A1 COL1A1 COL1A2 COL3A1 COL4A1 COL4A2 COL5A1 COL5A2 COL5A3 COL6A1 COL6A2 COL6A3 COL8A1 COMMD6 CORO1A COTL1 COX7A1 COXFA4 CPE CPQ CRABP2 CREB3L1 CREB5 CREM CRIP1 CRISPLD2 CRYAB CSRNP1 CSRP1 CST1 CST3 CTHRC1 CTSB CTSK CTSL CTSS CTSZ CXCL1 CXCL12 CXCL14 CXCL2 CXCL3 CXCL5 CXCL6 CXCL8 CXCR4 CYBA CYBRD1 CYCS CYGB DBN1 DCN DDAH2 DDX5 DHRS3 DIO2 DKK3 DNAJB1 DNAJB9 DPT DPYSL2 DST DSTN DUSP1 DUSP2 DUSP4 DYNLL1 DYNLT1 EBF1 ECHDC2 EEF1A1 EFEMP1 EFEMP2 EGFL6 EGR1 EHD2 EIF1 EIF1AX EIF1B EIF3E EIF3L EIF4A2 EIF4A3 EIF4EBP1 ELN ELOC EMILIN1 ENO1 EPHX1 ESD F10 F3 FAIM2 FAM114A1 FAP FBLN1 FBLN5 FBN1 FCER1G FCGRT FGF7 FGFR1 FGL2 FHL1 FILIP1L FKBP10 FLNA FMO2 FN1 FOS FOSB FSCN1 FSTL3 FTL FUS FXYD1 GABARAPL1 GADD45B GADD45G GAPDH GAS7 GJA1 GJB2 GLT8D2 GLUD1 GLUL GNG11 GNLY GPC3 GPM6B GPNMB GPR183 GPRC5A GPX3 GPX7 GPX8 GREM1 GSN GSTM3 GSTM5 GUCY1A1 GYPC H3-3B HAS1 HAS2 HCFC1R1 HCST HEXIM1 HIGD1A HILPDA HLA-A HLA-B HLA-C HLA-DMA HLA-DPA1 HLA-DPB1 HLA-DQA1 HLA-DQB1 HLA-DRA HLA-DRB1 HLA-DRB5 HLA-E HMGA1 HMGN2 HMGN3 HMOX1 HNRNPA0 HNRNPU HSD17B11 HSP90AA1 HSP90AB1 HSPA1A HSPA1B HSPB1 HSPB6 HSPB8 HSPD1 HSPE1 HSPH1 HTRA1 ICAM1 ID2 IER2 IER3 IFI27 IFITM3 IGF1 IGFBP6 IGFBP7 IGFL2 IL32 IL33 IL6 IL6ST IL7R ILK INHBA INMT INTS6 IRF1 IRF2BP2 ISG15 ISLR ITGB1 ITM2A ITM2B ITM2C JTB JUN JUNB JUND KDELR2 KDELR3 KIF22 KLF10 KLF2 KLF4 KLF6 KLF9 KRT17 LAPTM4A LAPTM5 LDHA LEPR LGALS1 LGALS3 LHFPL6 LIMA1 LIMCH1 LITAF LOXL1 LOXL2 LPP LSP1 LST1 LTBP1 LTBP3 LTBP4 LUM LY6E LYZ MAFF MAGED1 MAGED2 MARCKS MAT2A MATN2 MCL1 MEDAG MFAP2 MFAP4 MFAP5 MFGE8 MGP MGST1 MIDN MMP1 MMP11 MMP13 MMP14 MMP2 MMP3 MSRB3 MT1A MT1E MT1G MT1M MT1X MT2A MXRA5 MXRA8 MYADM MYC MYDGF MYH9 MYL12A MYL6 MYL9 MYLK NAMPT NDFIP1 NDRG1 NDRG2 NDUFB1 NDUFS5 NFE2L2 NFIA NFIB NFKBIA NICOL1 NME1 NME4 NNMT NOP53 NOVA1 NPC2 NPDC1 NR2F1 NR4A1 NR4A2 NR4A3 NREP NUPR1 OAF OAZ1 OGN OMD OSR1 OST4 OSTC P3H1 P3H4 P4HB PALLD PALM PAMR1 PARK7 PBX1 PCNP PCOLCE PCOLCE2 PDIA3 PDK4 PDLIM2 PDLIM7 PFN1 PGAM1 PGRMC2 PHGDH PI16 PID1 PKM PLA2G2A PLAAT4 PLAC9 PLAU PLAUR PLIN2 PLOD1 PLPP1 PLPP3 PLPP4 PLSCR4 PLTP PMEPA1 PMP22 PNRC1 PODN POLR2L POSTN PPDPF PPIB PPIC PPP1CB PPP1R14B PPP1R15A PRDX4 PRDX5 PRELID1 PRELP PRNP PROS1 PRSS23 PSAP PSMB5 PSMD7 PSMD8 PTGDS PTGIS PTK7 PTMS PYCR1 QSOX1 RAB13 RAB2A RAB31 RABAC1 RAMP2 RARRES1 RARRES2 RBM3 RBMS1 RBPJ RCN1 RCN3 REXO2 RGCC RGS1 RGS16 RGS2 RHOB RHOC RNASE4 RNF13 RPL17 RPL21 RPL22 RPL26 RPL28 RPL31 RPL32 RPL34 RPL35A RPL36 RPL36A RPL37A RPL38 RPL39 RPL41 RPL7 RPLP1 RPS13 RPS15A RPS17 RPS2 RPS21 RPS25 RPS26 RPS27 RPS28 RPS29 RPS8 RRBP1 RSL24D1 RTN3 RTN4 S100A10 S100A11 S100A13 S100A16 S100A4 S100A6 S100A8 S100A9 SAMHD1 SAP18 SAT1 SBDS SCARA5 SCGB1A1 SCGB3A1 SCGB3A2 SCN7A SCP2 SCPEP1 SDC1 SDC2 SDCBP SEC62 SELENOK SELENOM SELENOP SEMA3B SEMA3C SERF2 SERPING1 SERPINH1 SERTAD1 SFPQ SFRP1 SFRP4 SFTPA1 SFTPA2 SFTPB SFTPC SGCE SGK1 SH3BGRL3 SH3BP5 SLC16A3 SLC2A3 SLC38A2 SLC3A2 SLIT2 SLIT3 SLPI SMARCA2 SMIM14 SMOC2 SMS SMYD3 SNAI2 SOCS3 SOD1 SOD2 SOD3 SOX4 SPARC SPARCL1 SPATS2L SPHK1 SPON2 SPTBN1 SQSTM1 SRGN SRM SRSF3 SRSF5 SRSF6 SRSF7 SSR2 SSR3 ST13 SUGCT SULF1 SYTL2 TACC1 TAGLN TAGLN2 TAX1BP3 TCEA1 TCF21 TDO2 TFPI TFPI2 TGFB1I1 TGFBI TGM2 THBD THBS1 THBS2 THY1 TIMP1 TIMP3 TIPARP TM2D1 TMBIM4 TMED3 TMED9 TMEM45A TMEM59 TMSB10 TMSB4X TMT1A TNC TNFAIP2 TNFAIP6 TNFRSF12A TNFSF13B TNXB TOB1 TOB2 TOMM7 TPI1 TPM1 TPM2 TPM4 TPPP3 TRA2B TSC22D3 TSKU TSPAN4 TSPAN8 TSPO TUBA1A TUBA1B TUBA1C TUBB TUBB4B TXNIP TYROBP UAP1 UBC UBE2B UBE2D3 UGDH UGP2 UQCR10 UQCRQ USP53 VAMP2 VAMP8 VCAN VEGFA VIM VKORC1 VMP1 VSIR WDR1 WSB1 YBX1 YBX3 YIF1A YWHAE ZBTB16 ZC3H12A ZC3HAV1 ZFAND5 ZFP36 ZFP36L1 ZFP36L2 ZNF331 ZNF385A

Column: 13402_2025_1067_MOESM2_ESM.xlsx-Table_S3-Table_S3_DEGs_of_MPR_and_non-MPR_patients_from_pre-treatment_biopsies
Genes (194): AACS AASDHPPT ABCC8 ADAM22 ADGRB3 AIPL1 AK5 AMER2 ANTXRL APH1B ASCL4 ASTN1 ASXL3 ATOH1 ATP8A2 ATXN3L BBS4 BEST3 BHLHE23 BMP10 BOD1L2 BOP1 C13orf42 C16orf82 C9orf72 CACNA1E CALCR CARF CASP14 CCDC144A CD69 CENPVL3 CETN1 CFTR CHRNA7 CNTN5 CRB1 CSMD3 CT45A3 CTNNA3 DCANP1 DDIT4 DLG2 DPYS DRD3 EDN2 EGLN3 EIF2S3B EPM2A ETV1 FABP5 FAM9B FGF13 FMN2 FNDC7 FOSB FRG2B G6PC1 GABRG2 GADL1 GCG GCM2 GJA10 GOLGA6D GOLGA8G GPR22 GRID2 GRIN3A HHIP HRG HTR2A HTR4 IFNA4 IGFL1 IKZF4 IL36A IL36B KCNC1 KCNG4 KLK2 KLK3 KRTAP13-3 KRTAP4-12 KRTAP5-10 LHX9 LRRC63 LRTM3 MAGEA1 MAGEA6 MFAP4 MTMR9 MUC19 MYPN MYT1L NAV3 NDRG1 NECAB1 NEUROD4 NKAIN3 NLGN1 NLRP8 NPAP1 NTRK3 NXPH3 OPRM1 OR10J5 OR11G2 OR11H4 OR11H6 OR14J1 OR14L1 OR2A5 OR2J3 OR2L2 OR4D10 OR4N5 OR52E8 OR5A2 OR5AC2 OR5AN1 OR5D13 OR7D2 OR7G1 OR7G2 OR8A1 OR8G1 PAEP PAPOLB PAQR8 PAQR9 PCDH20 PCDH9 PCK1 PKNOX2 PLAT PLXNA4 POU4F3 PRAMEF11 PRAMEF12 PRG4 PRLHR PRMT8 PRTG PWWP4 RBFOX1 RD3 RECK RGR RPL36A-HNRNPH2 RTP2 S100A9 SACK1A SAG SEMA4B SFTPC SH3TC2 SLC12A1 SLC2A1 SPATA31E1 SRRM4 SSTR4 SSU72L5 ST8SIA5 STX8 SV2C SVOP TCN1 TMEM132D TMEM74 TNP2 TOPAZ1 TP53TG3D TPI1 TRPM3 UNC5D UNC79 UNC80 USP17L13 USP17L15 USP17L17 VEGFA VGLL3 VSTM4 WDR17 WDR87 XKR7 ZNF492 ZNF570 ZNF578 ZNF585A ZNF677 ZNF727 ZNF792 ZNF804B

Column: 13402_2025_1067_MOESM2_ESM.xlsx-Table_S4-Table_S4_DEGs_of_MPR_and_non-MPR_patients_from_post-treatment_tissues
Genes (903): A2ML1 AASS ABCA12 ABCA6 ABCA8 ABCA9 ABCC1 ABCC8 ABI3BP ABLIM3 ACADL ACE ACKR1 ACR ACSS3 ACTN2 ACVRL1 ADAMTS1 ADAMTS9 ADAMTSL3 ADAMTSL4 ADCY4 ADCYAP1R1 ADGRB3 ADGRD1 ADGRF4 ADGRG4 ADH1B ADM2 ADRA1A ADRA1B ADRB1 ADRB2 AFAP1L1 AFF3 AGAP9 AGBL1 AGER AHCY AHNAK2 AKAP12 AKAP6 AKR1B10 AKR1B15 AKR1C1 AKR1C2 AKR1C3 ALDH3A1 ALDH3B2 ALDOA ANK2 ANKRD1 ANKRD29 ANLN ANO2 AOC3 APLN APOLD1 ARC ARHGAP10 ARHGAP29 ARHGAP8 ARHGEF15 ARHGEF16 ARHGEF19 ARHGEF4 ART4 ARTN ASPH ASPM ATF3 ATOH8 ATP10B ATP1A2 AUNIP AURKA B3GNT3 B4GALNT1 B4GALNT3 BARX1 BCL6B BDH1 BEND3 BIRC5 BLACAT1 BLM BMP2 BMPER BNC1 BOP1 BRIP1 BSND BTNL8 BTNL9 C11orf96 C14orf132 C14orf180 C2CD4A C9 CA12 CA4 CAB39L CACNA1E CACNA2D2 CADM4 CALB2 CALML3 CALML5 CAPN3 CAPNS2 CAV1 CAVIN2 CBX2 CCBE1 CCDC102B CCDC180 CCDC85A CCDC87 CCM2L CCN1 CCN2 CCNF CCT5 CCT6A CD302 CD34 CD36 CD55 CD93 CDC45 CDCA4 CDCA5 CDCA7 CDH1 CDH3 CDH5 CDHR1 CDK6 CDKN2A CDKN3 CDO1 CDT1 CEACAM5 CEACAM6 CELSR2 CELSR3 CEMP1 CENPF CENPL CENPX CEP55 CERS3 CFD CHAC1 CHEK1 CHODL CHRNA2 CIMIP2A CKAP2L CKMT1A CKMT1B CLCA2 CLDN1 CLDN18 CLDN5 CLEC14A CLEC3B CLIC5 CLSPN CLSTN2 CNBD2 CNFN CNTN4 COL10A1 COL17A1 COL7A1 CORO2A CORO2B CORO7-PAM16 COX4I2 CRLF1 CRTAC1 CSF3 CSRNP1 CST1 CST4 CSTA CTCFL CTRB2 CTSV CTXND1 CXCL2 CYP19A1 CYP2A7 CYP4A11 CYP4F11 CYYR1 DACH1 DDI1 DENND2A DEPDC1 DERL3 DGCR6 DHCR7 DHRS11 DIO2 DIPK2B DKC1 DLC1 DLEU7 DMD DNM3 DSC2 DSC3 DSCAML1 DSG2 DSG3 DSP DTD2 DTL DUSP1 DUSP9 DYNLT2B E2F1 E2F7 EBP EDNRB EEF1AKMT4 EFEMP1 EFNA3 EFR3B EGF EGFR EGR1 EHHADH EID3 EIF4EBP1 EN1 ENO1 ENTREP2 EPAS1 EPHA10 EPN3 EPOP EPPK1 ERFE ERG ERICH4 ESAM ESCO2 ESPL1 ESRP1 ETS2 ETV4 EXO1 F10 F12 F2RL1 F2RL3 F8 FAM107A FAM110D FAM3C FAT2 FAT3 FAT4 FAXDC2 FBN2 FBXO40 FBXO45 FBXO5 FCGBP FCN3 FERMT1 FERMT2 FETUB FGD5 FGF23 FGFBP1 FHL1 FHL5 FIGNL1 FILIP1 FKBP14 FLAD1 FLT4 FMO2 FNDC10 FOS FOSB FOXE1 FOXL2 FOXM1 FOXN1 FRAS1 FRMD6 FSCN1 FUT2 FUT3 FUT5 FXYD3 FXYD6 FZD4 FZD6 G6PD GABRA3 GAN GARIN4 GATA6 GBP6 GCLC GCLM GCNT3 GCOM1 GDA GDF10 GFRA1 GGH GHRHR GINS4 GIPC2 GJA3 GJB2 GJB3 GJB5 GJB6 GJC2 GLTP GNG11 GNG4 GOT2 GPIHBP1 GPM6A GPR87 GPT2 GPX2 GPX3 GRHL3 GRK5 GSDMC GSR GTSE1 GYPB GYPC H2AC12 H2AC13 H2AC14 H2AC17 H2BC11 H2BC14 H2BC8 H2BC9 H3C10 H3C11 H3C14 H3C15 H3C7 H4C4 H4C8 HAS3 HASPIN HCAR1 HCRTR1 HECW2 HEMGN HIF3A HMCN2 HMGA1 HMGA2 HMGB3 HMGCS1 HOXA10 HOXB13 HOXC10 HOXC11 HOXC13 HOXC8 HOXD11 HOXD9 HPGD HR HRG HS6ST2 HSPA12B HSPB1 HTATIP2 HTR2C HYAL2 ICAM5 ID4 IFITM5 IGF2BP3 IGFL4 IGSF10 IGSF3 IGSF9 IHH IL1A IL1RN INA INAVA INMT IQANK1 IQCN IQGAP3 IRX4 ITGA10 ITGB4 ITGB8 ITPRIP JADE1 JDP2 JPT1 JUN JUND JUP KALRN KANK3 KBTBD13 KCNA5 KCNB1 KCNE1 KCNJ1 KCNK1 KCNK17 KCNN2 KCNT1 KHDRBS2 KIAA1549L KIF18A KIF18B KIF4A KIFC1 KL KLC3 KLF2 KLF5 KLF6 KLF9 KLHL33 KLK10 KLK6 KLK7 KRT16 KRT17 KRT3 KRT5 KRT6A KRT6B KRT6C KRT74 KRT75 KRT78 KRT80 KTI12 LAD1 LAPTM4B LCE3D LCN8 LDB2 LGALS7B LGR4 LGSN LHFPL4 LHFPL6 LIFR LIMS2 LMCD1 LMNA LMOD1 LMTK1 LOXHD1 LPAR3 LPL LRAT LRATD2 LRCOL1 LRIG3 LRMDA LRP12 LRP8 LRRC36 LTBP4 LY6G6C LY6K LYPD3 LYPD6 LYPD6B LYVE1 MAB21L3 MACC1 MAFF MAL2 MAMDC2 MCAM MCM2 MCM4 MEX3A MFAP4 MGST1 MIF MKI67 MMP1 MMP11 MMP13 MMP19 MMP3 MMRN1 MMRN2 MOCOS MPST MPZL2 MROH6 MRPL53 MRPS12 MTFP1 MUC2 MUC3A MUC6 MUCL3 MXRA5 MYADM MYCL MYCT1 MYH10 MYH11 MYL1 MYO15B MYO1H MYOC MYOCD MYOM1 MYOZ3 MYRF MYZAP NACAD NAPRT NCAM1 NCAPD2 NCKAP5 NECTIN1 NEFL NEK2 NELFCD NETO2 NFASC NHLRC1 NHSL3 NIPSNAP1 NKD1 NLRP3 NME1 NME2 NOA1 NOSTRIN NOVA2 NPNT NPR1 NQO1 NR4A1 NR4A2 NR4A3 NR5A2 NRG3 NTMT2 NTNG1 NTRK2 NTRK3 NUDT2 NXPH4 OPLAH OR10H1 OR13H1 OR2A12 OR51I2 OR52N5 OR56B1 OR5P3 OSGIN1 OVCH2 OVOL1 P2RX2 PABPC3 PADI4 PAFAH1B3 PAK1 PAK6 PALM PALM2AKAP2 PANX2 PAQR4 PCDH11X PCDH12 PCDH15 PCDH19 PCDH9 PCDHGA2 PCDHGA3 PCLAF PDE1C PDE2A PDK4 PDLIM3 PDZD4 PEAR1 PEG3 PER1 PERP PF4 PGBD5 PGD PHACTR1 PI3 PIF1 PIGW PIGX PITX1 PKNOX2 PKP1 PLA2G4B PLAC9 PLEK2 PLEKHH2 PLK4 PLN PLPP2 PLPPR3 PODXL2 POF1B POLD2 POLR1G POTEF POTEI POU4F1 POU6F2 PPP1R14B PPP1R15A PPP2R2C PRAME PRG4 PROS1 PRR11 PRR36 PRRT1B PRSS57 PRUNE2 PRX PSAT1 PSMD10 PSMD2 PSMG3 PTGES PTGS2 PTH1R PTHLH PTPRB PTPRM PTX3 PYCR1 QRFP RAB3B RAET1L RAMP2 RAMP3 RAPGEFL1 RASIP1 RASSF10 RBBP8 RBPMS2 RDH10 RECQL4 REEP1 REEP6 RETN RGCC RGS7BP RHOB RIMS2 RMI1 RNF223 RNF225 ROBO4 RPTN RRM2 RSPO2 RTKN2 RXFP1 RXFP4 S100A14 S100A16 S100A2 S100A9 S1PR1 SACK1A SACK1C SACK1F SACK1H SAG SALL4 SAMD12 SAPCD2 SATB2 SAXO4 SBK1 SCN4B SCN9A SCUBE1 SDC1 SELENOI SEMA5A SERINC2 SERPINB13 SERPINB2 SERPINB5 SERTM1 SFN SFRP5 SGCG SGO2 SH2D3C SH3BP5 SH3RF2 SHANK3 SHCBP1 SHE SHISA2 SHROOM4 SLC16A12 SLC19A2 SLC19A3 SLC1A6 SLC22A24 SLC22A8 SLC24A2 SLC25A10 SLC25A25 SLC25A5 SLC29A4 SLC2A1 SLC2A4 SLC5A9 SLC6A11 SLC6A16 SLC6A4 SLC6A8 SLC7A1 SLC7A11 SLC7A5 SLC9A2 SLC9A4 SLCO1B3 SLIT3 SLITRK2 SMAD6 SMIM33 SOCS2 SOCS3 SORBS1 SORBS2 SOWAHC SOX15 SOX2 SOX4 SOX8 SOX9 SP8 SPAAR SPARCL1 SPATA6 SPATS1 SPC24 SPEG SPMAP2 SPRR1A SPRR1B SPRR2A SPRR2B SPRR2E SPRR2F SPRR3 SPTBN1 SPTBN2 SRM SRPRB ST14 STARD9 STIL STOML2 STRA6 STXBP6 STYXL2 SULF1 SULT1C4 SVEP1 SYN2 SYNE1 SYNM SYNPO2 SYT15 SYT7 TACR2 TAGLN TAL1 TAMALIN TCF19 TCF21 TCP11X2 TEDC1 TEK TENM2 TENM4 TFAP2A TFAP2C TGFBR3 TGM3 THBD THNSL1 TIE1 TIMELESS TIMP3 TLCD3A TM4SF4 TMEM100 TMEM132A TMEM252 TMEM255B TMEM63C TMEM74B TMEM88 TMEM97 TMPRSS11F TMPRSS4 TNNC1 TNNI1 TNNT1 TNS1 TNS2 TNXB TONSL TOP2A TP63 TPBG TPD52L1 TPI1 TREML4 TRHDE TRIB3 TRIM16 TRIM29 TRPM5 TSC22D3 TSKU TSNAXIP1 TTC22 TTC9B TTK TTLL6 TUBA1C TUBB3 TUFT1 TXN TYMS UACA UBE2C UBQLNL UCN2 UGT1A1 UGT1A4 UGT1A6 UGT1A7 ULBP3 UPK3BL1 UPK3BL2 USH1G USHBP1 VANGL1 VAT1L VEGFD VIPR2 VWA5B2 VWF WDR62 WDR72 WIF1 WNT5A WWC2 XAGE2 XBP1 XRCC2 YWHAG ZBTB16 ZFP36 ZIC2 ZIC5 ZNF135 ZNF367 ZNF385B ZNF471 ZNF534 ZNF695 ZNF750 ZP3 ZWINT

Column: 13402_2025_1067_MOESM2_ESM.xlsx-Table_S6-Table_S6_DEGs_of_pre-_and_post-treatment_samples_from_non-MPR_patients
Genes (181): ABCC8 ADGRD2 AIPL1 ANKRD30A ANKRD30B ANKRD30BL ANKS4B ANO3 AP3B2 ARMC5 ARRDC3 ASB18 ASCL4 ATOH1 BBC3 BEST3 BMP10 BOD1L2 BSND C13orf42 C16orf82 C4orf54 CALCR CEACAM8 CETN1 CHRNA2 CHRNB2 CLVS2 CNBD2 COMMD3-BMI1 CORO7-PAM16 CRISP1 CROCC CRX CTNNA3 DCX EVX2 FAM163B FBXL14 FMN2 FOXB2 FOXD4L3 FOXD4L6 FOXG1 FTMT GABRA4 GABRG2 GALNT9 GALR1 GC GFI1B GJA10 GOLGA6D GOLGA6L22 GOLGA6L6 GOLGA8F GOLGA8G GRID2 GRIN2B GRM1 HMX3 HTR5A IER5 IFNA2 IFNA4 IL1RAPL1 INSM1 KCNG4 KCNN2 KCNQ4 KLB KLK2 KRAS KRTAP10-2 KRTAP12-2 KRTAP27-1 LGI1 MAGEB4 MAPT MC1R MGAT4C MSGN1 MUC19 MUC6 MYH7 MYPN MYT1L NKAIN3 NPAP1 NRXN1 OBSCN OPCML OR10D3 OR10G4 OR10H5 OR11G2 OR14J1 OR2C3 OR2L2 OR2M3 OR2T33 OR4D10 OR4F17 OR4K13 OR4M1 OR4N2 OR4N5 OR51L1 OR52A5 OR5A1 OR5A2 OR5AC2 OR5AS1 OR5D13 OR5H1 OR5H14 OR6B1 OR6C1 OR6J1 OR7A17 OR7G1 OR8A1 OR8B8 OR8D4 OR8G1 PAQR9 PLD5 PNMA8C POTEB3 POU4F3 PRAMEF11 PRAMEF12 PRAMEF20 PRAMEF4 PRAMEF9 PRDM9 PRMT8 PROB1 RAX RD3 RP1L1 RPL26 RPL36A-HNRNPH2 RPS24 RTP2 SAG SCYGR8 SLC35G3 SLC6A19 SLC6A5 SLITRK2 SLITRK5 SNTG1 SOHLH1 SORCS1 SOX8 ST8SIA5 SV2C SVOP SYT10 TEX13C THTPA TMEM165 TMEM74 TOPAZ1 TPH2 TRAPPC5 TRIM40 TRPM3 UMOD UNC5D UNC80 USP17L17 USP29 VMP1 VWC2 WDR87 XKR7 ZNF705D ZNF804B ZSCAN22
